Gene lists read by software from the paper's tables and supplementary files (Rummagene). Names were converted to human gene symbols, whatever the organism studied; row order is not kept.

Genes (1924): NRDE2, LRRC17, ESPL1, PIGW, ARPC1B, C11orf98, ANKH, PPIF, GCC1, DOHH, EMC7, HDGFL2, HAUS5, TRAF2, ETV6, GLYR1, DDX28, PSMA5, NOCT, CORO1A, PTX3, ADRA1A, NAT10, STEEP1, LRRC59, ACTB, MGLL, SF3B2, MYOF, STK10, DDX49, CARHSP1, RFLNB, SARS1, TTLL4, HCFC1, NACC1, ERCC2, STOML2, TMEM184A, AXL, MANF, NAP1L2, PREB, NR1H2, EIF5AL1, FTSJ1, LARP1, PHGDH, ADM, PPIB, GUCD1, AP1M1, PRR14L, HROB, ZNF689, TRAPPC4, PXDC1, HAS2, CASP2, KIFC3, AAK1, NFATC1, ZNF584, ELK1, APEX2, PCSK1N, INTS4, ASPHD2, SLC35D1, LAP3, ENG, KIF5C, RIPOR1, REXO5, ACTN1, DDX23, DSN1, CBR1, IPO4, SEC61A2, SNRNP25, MED15, EPS8, RPS6KA4, RSPH9, DNAJC6, HMOX2, CTSC, UFD1, SPRYD3, TXNDC15, GNA11, LTBP1, OAZ1, FUT4, KLC3, NRIP3, RABGGTB, CNDP2, C16orf95, CDK4, ADAM12, CGN, ENTREP2, TAGLN, KCNJ15, ZNF574, SLC25A19, HAUS7, TEDC1, INO80, ORMDL2, TJP2, KTI12, SUPV3L1, SERTAD3, SYNJ2, TGFB1I1, TNPO3, FAM174C, GPX1, EIF3K, MTA2, SAR1B, CNIH4, DUSP23, SPSB1, RELCH, NRXN3, PPP2R5D, NOL6, CCDC86, CDK2, FUCA2, BRPF1, NARF, ADAT1, MRPS18B, XYLB, RRP1, UNG, PTPRE, NOX4, TLN1, DDX41, CRYBG1, MID1, RNPEP, USP32, ZBTB7A, LIMD2, UNC119B, ZC3H7A, PRPF8, F11R, RRS1, YKT6, GEMIN4, PXMP2, GNL3L, SH3RF1, RILPL2, CEP85, SSTR1, GUK1, LRWD1, GNG3, STPG1, ERLIN1, OSBPL3, DNAJB11, CLP1, CDC50A, MED25, SEMA7A, INPP5D, TAF3, TUBB6, KRT7, ECE2, TRIM39, EAF1, ITSN2, TNFRSF10A, SRPRA, HS3ST3A1, NOSTRIN, TMEM160, ANKRD27, TLE3, CLDN6, CLPB, MRPL21, PPP6R1, TPST2, BANF1, MARS1, CENPA, KRT80, RUFY1, KIF22, TNFAIP1, OSBPL6, SNRNP200, SLFN5, SHISA5, PRSS12, DKK1, HGF, ME3, ZNF668, NELFE, F2RL1, STXBP5, TMED6, PPT1, EIF4A1, GALNT14, MMP9, CD274, GFOD1, MRPL14, TUBA1C, ARCN1, INTS7, SPHK1, POLR2L, NT5DC3, NIT2, LATS2, EEF2KMT, JAK1, IGFBP3, CPT1A, CTPS1, INHBA, SAE1, ADAR, CDK2AP2, PSMD3, SNAPC2, WRAP53, NOP56, TNFRSF12A, SPRY4, SLC35B4, GAL, IRF1, DHX33, RPUSD3, VPS25, EMC9, OCRL, SLC17A6, MAD1L1, SCG2, CSTB, DNMBP, KLHDC4, VCAN, IQGAP1, IL27RA, ZMYND19, TCF20, NTMT1, SCAF1, AURKB, SETD9, UTP6, LAMA1, APMAP, MRPL24, PSMD2, TLR6, RPP21, KRT8, SNX8, PNPO, RNFT2, FRMD6, ACAN, ANXA1, ANKRD52, PRKCH, HCRTR1, NOM1, TEAD3, TFPI2, R3HCC1L, IFRD2, BCL7C, RAB32, RRAGA, MRM3, CYRIA, AMOTL2, BABAM1, NDUFA9, ADISSP, DSC3, DNASE1L1, ELF4, NUDC, CREB3L4, PRPH, SYNGR3, NR2C2AP, ADAMTSL1, PDF, OCIAD2, ABHD2, TACO1, POFUT4, NAA10, MTO1, ARHGDIA, ITGA5, CANT1, RHBDF2, UNC5D, RCC2, ELOF1, EOGT, ITGA3, PRKCD, PXK, SNX22, GTF2F1, RPS19BP1, CD55, PACS1, TRIOBP, RPP38, ASF1B, ITFG2, NF2, PIEZO2, ZFP42, MARS2, SHISA9, CYREN, KCTD17, CDC37, TMEM102, NACC2, PSMB3, EI24, CPSF7, FBLN5, HOXD9, ABHD5, PGAP4, BCL2L1, CNTN1, AP5B1, KLHL26, RTL10, UQCC4, UBE2T, AREL1, MYD88, ATRIP, ADPRS, WDR54, NAA80, ZDHHC13, FAXC, MRPL2, BRD4, CAMKK2, SLC38A5, RAE1, SEC22A, EPPK1, TOR4A, KIFC1, SLC39A14, AUNIP, SRRD, RHOG, KIF3B, MRPS26, TIPE3, CCDC137, U2AF2, NSUN2, VCP, KLF6, UBE2M, NFE2L3, CAVIN3, DBF4B, POLE4, ATP8B1, LAMC2, SLC30A5, LIMK1, CWC25, TSEN34, PLIN3, TXNDC11, H2AC11, ZNF746, ATP10A, HMBS, PPP5C, TG, IL11, PLEKHO1, CEP104, ULBP3, DCAF1, TKT, DOCK2, SIPA1L3, SMARCA4, RBM3, CHERP, OGA, ILF3, FHL2, DNAJC10, RAB35, MYO1D, MEPCE, FKBP4, ZNF672, PASK, TYW1, SMAD6, ATOX1, WDR18, CENPL, SRM, PRR7, AMMECR1L, CHD1L, OSMR, PRPF19, NNMT, ZNF410, UBL7, THAP3, DOP1B, MFSD11, APOBEC3C, MAP3K4, ELN, EVA1A, VDR, ERC1, RPS21, ASCC2, ANAPC7, CASP7, DAZAP1, NCS1, CENPM, RIN1, REV1, SEC23B, SLC31A1, IER3, PTTG1IP, PROCR, H2BC9, TRIM47, FMNL3, ISG20, CAD, PLP2, LBHD1, LASP1, COPS6, B4GALT2, TIMP1, AMIGO2, URB2, DUSP14, STK40, APOM, PERP, SNAP47, ADAM15, ARSI, ARPC4, SMARCC1, MT2A, LIG1, EMILIN2, KIAA0753, PLAU, BOLA3, LRRC55, DLC1, CD68, UPP1, TEK, MYL9, MLX, SPTLC1, ELK3, PTPN9, SFT2D1, RTTN, RNASEH2A, SMARCD1, ACLY, IER5L, MYO5A, GADD45B, SDC1, CDC42EP1, VCL, NOTCH2NLA, ESYT2, HAPLN1, RTL3, TMEM138, EFNB2, PYCR2, FH, DPYSL3, AFG3L2, RANGRF, REXO1, PRDX4, REP15, AGTR1, TIMM50, AP1S3, NT5DC4, TMEM33, TENT5B, PEX14, C12orf43, SLC9B1, RNF181, MAGT1, FKBP2, FASTKD5, SNF8, NCOA5, TRAP1, DHX16, ELP5, RNF34, ALDH18A1, CSRP1, CSNK2B, LRRC42, LETM1, RUNX1, POC1A, VOPP1, DLG3, PSMA7, FAM50A, VAC14, CLTB, MME, KCNK1, FAM180A, PDGFB, RNPS1, FLOT1, KCNQ5, PLAUR, PDIA6, POLD4, RNF10, POP5, NUP188, NFS1, DDAH2, PLCG2, TMEM132D, NOL9, PDE1C, FBXO43, ABHD12, ALPL, LMNA, NELFB, XYLT1, SMIM3, USB1, DTX1, UBE3C, ST8SIA3, POLR1A, ZNF530, FZD6, SHB, ZDHHC16, MTCL2, VGF, LENG1, ATPAF2, MFHAS1, CBLN1, GIPC1, NEU3, MRPL28, ACTA2, METTL13, OAT, MSRB3, MTCL1, C1GALT1C1, IGFBP4, ITGAV, POLH, RAB15, PCSK1, CEBPB, TOR3A, BRMS1, HPS5, UTRN, ZNF185, MEST, TRIM39-RPP21, RASA3, MACROH2A1, HECW1, COL8A2, TMEM43, CXCL5, UQCC3, ACOT7, MLPH, POLR1C, COPG2, CITED4, CCN1, ZDHHC14, UBR5, DHRS2, PARP4, TUBGCP3, RAD54L, CDYL2, EHMT1, KCNMA1, CLIP2, CDH13, TRIP12, TP53, TEX2, PNPT1, FTL, IGFBP7, DNMT1, TAF4B, MAPKAPK2, TPM3, NUP98, SLFN13, GLIS3, ABTB3, FUS, MIDN, MAP7D3, DUS3L, GPR4, ERCC1, SPECC1L, GTF2H2C, TAF10, MDH2, FDXR, PTPRF, STAT1, BLMH, FRMD8, TMEM248, ZNF771, ZC3H12A, SIPA1L1, P4HA3, SOAT1, PRMT2IP, KCTD10, PRKCA, PPP4C, SMARCAL1, ANAPC11, NUAK2, PDE1B, ILDR2, TACC1, CNP, IARS1, S100A13, ZFAND2A, DTYMK, GJA1, CCND1, SLC4A5, NDUFB2, CDCP1, CRIP1, MICA, BRI3BP, PEX26, ABCC1, ZNF394, SEL1L, HDLBP, EXOSC4, HK1, RAC3, SF3B3, NRP1, SETX, CLEC14A, POLR2G, TASOR2, PGF, MESD, FECH, ADAMTS6, TUBB3, IRS2, SLC43A3, GTF3C5, ST20-MTHFS, PTGER4, PTGER2, TTC19, SLC24A1, EME1, PREP, M6PR, SHPK, TOR1AIP2, ZNF593OS, CD2BP2, NPM3, PEPD, EWSR1, NCKIPSD, SRSF9, ABCF1, DYNLL2, DERL3, MIF4GD, GPATCH4, ATP6V1B2, ETNK2, DDX31, LOC122539214, NRSN2, SART1, PDIA4, CDC45, PHF19, NEIL2, GSTO2, TOX4, TCOF1, NXT1, PIK3CD, SLC25A44, RUVBL1, FOXP4, ZNF611, ZNF598, PCBP2, FLNB, ULBP2, ADRM1, WIPI2, FOXC2, SLC43A2, RALGAPB, DCAF4, ADCY7, UHRF1, CDC20, INTS10, ESM1, HINT2, ACO1, EFTUD2, CSK, SGK1, RANGAP1, SRP68, STEAP3, MYH9, HPS6, OLFM1, ZNF503, ZYX, SGK3, MEAK7, SPATA33, SPTLC2, CEP89, ZNF621, CDK16, SCUBE3, HIVEP3, CDC50B, SERPINE1, HSPBP1, SF1, RAVER1, TOR1AIP1, HSP90AB1, ADGRL4, NHERF1, RBM14, IL4I1, SRD5A3, EDNRA, UBASH3B, CRY1, WDR4, PTRH1, MTHFD1L, SLC6A15, TUFT1, FSCN1, UCK2, ITPRIP, SFRP5, TOR1A, NT5E, CD99, BOLA2, SLC7A5, IL21R, ST6GAL2, CTU2, FDXACB1, PPAN-P2RY11, AP2S1, POU2F2, CLCF1, CEP250, PSMD9, HOXD10, INO80E, MAP7D1, CDH2, LYVE1, LSM7, DHODH, AIMP2, CHSY1, IARS2, ANXA11, POLR2C, PRSS23, NECAP2, OSGIN1, QSOX1, SRXN1, JADE2, GPR3, MCM7, RPTOR, POLR1G, PCOLCE2, HIRA, ITPRIPL2, NUCB2, MGAT5, CXCL3, JMJD4, SLC25A35, TRAIP, TFDP1, DUS2, HARS1, AGO1, BDNF, RHBDD1, PYGB, DHX8, KLF7, SRC, PSMC4, HMCES, PRAF2, ZNF469, MRPS24, WNT9A, SDSL, GDF6, ARID1A, MGAT2, SQOR, OPN1SW, TNFRSF10D, MRPL4, SYDE1, GDI1, PDCD2L, CTDNEP1, NCAPD2, SPC24, MZT2B, MSN, YARS2, CDCA3, MLKL, FARS2, ZNF593, GPSM3, EPN1, VMP1, UBAP2L, TRIM28, CHTF8, UBE2S, PPFIBP1, SLC25A43, SEC14L1, UBE2Z, PPP1CA, SLC35B3, HEG1, EIF5A, IER5, PFKP, SLC10A3, GPR176, MARK3, TRIM25, TPK1, MARCHF4, VPS35L, ASCC3, PRXL2B, PRRX2, NEDD4, TROAP, SOCS3, PIP4P1, PHLDA1, MECR, CORO2A, THBS2, GFM2, COL2A1, UBTF, DOC2A, CIMIP2A, BAG3, GTSE1, SNX5, SYN1, LRRC51, TBL3, ALPK2, TUBB, PFAS, SLC25A10, ENTR1, ARFGAP3, SP140L, TMEM50A, NAV1, TGFBRAP1, NAIF1, VAT1, TAGLN2, TOP6BL, DCTPP1, PANK2, ULBP1, ARFGEF3, DHRSX, COPS7A, LRRC8D, HEXB, PSMB4, TNIP2, FOXP1, SRSF2, POM121C, KSR2, UBE2J2, NMT1, AP1B1, MBD3, PDLIM1, FKBPL, TACR1, TRAPPC10, C12orf75, THAP7, ADORA2B, LONP1, VANGL1, FOLR1, PHF13, FST, FOS, LRP3, LCMT1, CHMP6, PRMT1, PPP1R10, MFAP3L, NUP93, EIF1AD, TNC, SLC1A5, FZD2, AVEN, C11orf24, PCYT1A, EDIL3, ANXA2, BFAR, RFTN1, PMEPA1, TRAM2, CARM1, ZNFX1, STAT3, EDEM1, DERL1, TMEM223, EXOSC1, NSF, NETO1, MAD2L2, YTHDF1, ARIH2, ALG8, DSP, TSC22D1, USP22, EIF2B3, SAC3D1, HDAC5, SCARA3, SF3A1, ADCYAP1, RUVBL2, HNRNPL, METTL1, RFT1, SLC8A1, THSD4, DNAJA3, SH3GL1, THEMIS2, THADA, SULF1, PCID2, MAPKAPK5, PIP4K2C, TSPAN31, CARS1, PPP3CC, MVB12B, CENPP, ANKRD11, SLC35F2, KHDRBS3, RABL6, RBPMS2, ARHGEF28, EIF4A3, RAB34, IFNAR2, TK1, TEDC2, ERRFI1, METTL26, DAP, TALDO1, BIRC6, GAS1, LOC102724159, SMYD5, ELP6, BAMBI, ASB6, PEF1, FAM111A, C1orf35, SRF, CFL1, ECSCR, WDR62, SH3RF3, ANXA5, ATP13A2, ZNF236, PID1, ADAM23, WDR5, TM7SF3, TMEM250, SPAG5, NRM, STAMBPL1, NSMCE4A, BOP1, THBS1, CLIC1, CAV1, KLHL12, STX18, WDR1, ANKRD18A, ZNF142, POP1, DOK1, ZDHHC12, SENP3, CRCP, DDIT3, CCZ1B, SHCBP1, CENPO, ZNF331, GNB2, NOP2, ABHD11, NCEH1, RALYL, SLC7A1, RTN4R, KIAA0930, DCBLD1, GAPVD1, ABCF2, SEC14L2, CCNF, MDP1, EPHA2, RNASEH1, E2F1, THOP1, SPOCD1, IRAK2, ZFP36L2, GALE, CYC1, FEN1, SUSD2, MYO1E, FAM161B, DDTL, ZBED1, GTPBP1, POP7, CCPG1, SLC39A1, CALU, AKAP8, RNF114, MPP4, ZNF496, MSRB1, SDF2L1, MAP3K14, RIC8A, POLR1H, AP2M1, HSD17B10, DGUOK, NSG2, RPP25, ANXA7, ITGB3, CALR, SLC71A2, GEMIN5, KCTD11, JOSD1, CNRIP1, RAB5IF, LPIN2, LOXL2, TBC1D22B, TBC1D2, FARSA, PPARG, ARHGAP22, SPEN, ATAD3A, MRPL9, FANCG, TGFBR2, CDK5, CD44, NACAD, GBA1, RBM10, CCBE1, PALM2AKAP2, AARS1, MBTPS2, ALYREF, SLC2A4RG, IQGAP3, TTC27, EIF3B, SMG8, RAB1B, GM2A, TIMELESS, CENPB, ISG20L2, LIG3, ATRAID, CNPY3, ALKBH3, CCN2, CSRNP1, CXCL1, PELO, PKMYT1, NELFA, RELA, SDC4, ERI3, TACC3, PCSK7, COPB2, SERPINE2, SKI, TMEM255B, STX3, SLCO2A1, CCDC28A, DCTD, DHDDS, CPED1, SYTL5, RNF26, ILK, MED13L, SUV39H1, ZNF625, TGFBI, GOLIM4, EXOSC2, PPRC1, ZNF526, E2F8, MRPL49, LTBP2, MYDGF, NDUFS8, CKAP4, NUP214, SF3A2, PI4K2A, VEGFC, TENT4A, INSYN2B, HMOX1, NTN4, FIBP, CAPG, XPO6, PISD, PTGES, EPHB2, EIF4G1, ARHGEF18, NUDT1, CUL4A, TIMM23B, DUSP2, DEGS1, ADRB2, XBP1, B4GALT4, TUBGCP5, DUSP4, NDUFAF3, CBR3, OTUD7B, ELAC2, ERLIN2, PHB1, NEMP2, BUD23, CDCA8, CFAP157, BCKDK, PALLD, SMIM29, RHOC, C2CD4C, ACD, DNAJB6, KMT5A, ECM1, SWI5, ST3GAL1, MPP2, STYXL1, CENPX, MTFR2, CAPZB, NTSR1, EPRS1, CFAP57, MARCHF3, YRDC, MET, PEMT, ALDH1A1, NFKBIE, POLR2E, BORCS8, PLSCR1, CAMK1D, BRI3, EIF4EBP1, ABR, LIF, ACTR1A, CTDP1, TOE1, DDX19A, CCDC47, FOSL2, GPATCH3, LBH, CAVIN1, TFAP4, MCM5, EXOSC8, ZBTB9, GLA, FN1, CIT, SERTAD4, GOSR2, CDR2, CNN2, FLI1, EMD, CTSL, YDJC, BACC1, SORT1, ALDH1B1, THY1, DONSON, RTCB, HSP90B1, GPANK1, MYBBP1A, SLC20A1, GFRA1, DOK5, GALNT15, WDFY2, WNT5B, VPS4A, STIP1, FRMD4A, EPS15L1, HNRNPUL2, PUF60, PIM3, VAV3, MXD3, KCTD5, SMCO4, DNTTIP1, FBN2, DDA1, BYSL, NFX1, NOC4L, CYFIP1, AJUBA, MPV17L2, TWF2, AHSA1, MANBAL, HLA-DPA1, CD320, PIH1D1, TBC1D31, KANSL2, GLI2, OSTF1, POLD1, FBXL18, ARRB2, SLC3A2, ZNF48, EFR3B, HBEGF, TWNK, PIN1, ST7, HMSD, CABIN1, NDE1, FIBIN, TMBIM1, SLC27A6, PAQR5, NT5DC2, FSD1, NSMCE3, WDR74, KIRREL1, SAMM50, HYAL3, MED8, PPP1R18, FAAP24, WBP2, MRPS2, CCAR2, ELFN1, PLCB3, PAQR4, SNX11, ADD1, DIAPH1, TBC1D22A, SMURF1, EMP3, MT1E, REXO2, BEND7, CDC42BPB, CCNQ, GTF3C2, PRKAG1, ARPC1A, ANO6, TBCB, NLRC5, MDC1, CCDC142, CAMSAP1, HACL1, KATNA1, GPS2, AGTRAP, PGAM5, SLX9, SHC1, CRIM1, SPRED3, HTRA2, PPP1R15A, KIF18B, SAMD1, KDSR, SYT6, DSG2, CABLES2, CCDC80, TOR1B, LSMEM2, SLC38A2, HOXD1, MICB, PIERCE1, EMC8, TLNRD1, NCAPH2, GAS2L1, SURF6, ANGPTL4, NANS, IL13RA2, HSPA8, MRGBP, HLA-C, PITHD1, KCTD15, BCKDHA, LRP12, SMIM12, TSSC4, MYO10, RNF167, FLNA, AIFM2, PACSIN2, STXBP1, PIP5K1A, ALKBH4, VASP, CTNNA1, GRK6, KLHL18, CXCL8, MTCH1, PSME4, COL4A1, FAM222B, NME6, PSMC3, TSPO, GNB1L, CREB3, TLCD3A, HDDC3, PTBP1, RECQL4, CERS2, VKORC1, ATP6AP2, WDR77, SAP130, HDHD5, KLF13, S100A16, SLC49A4, ICMT, LAS1L, CCDC134, RBM42, ACTG1, ACTN4, FTH1, PDXP, RCAN3, DESI1, FXYD5, ITGB1, TAF6, ITGB5, MRPL52, SMPD4, KCNE4, HGH1, AKAP10, MYO19, PTPRN, PRG4, GNAI2, TUBGCP2, AP3D1, IL4R, TMEM154, JPH3, PVR, CSPG4, EPB41L1, UBC, VMA12, POLR3B, PLK2, RALY, BTD, EBP, CD59, C11orf91, NUP85, FNDC10, FANCI, GLRA2, CCT7, EIF3I, MAF1, SLFN11, SMAGP, PTPA, ADGRG6, CHST6, APRT, PSMD1, PRPF3, NECAB2, B4GALT1, TIE1, NAXE, TFPT, RBM28, SYNM, FAM241B, SLC25A37, RPA1, CNTF, SARAF, KCTD20, MCAT, LAMTOR1, MAPKAPK3, ERGIC1, MAP2K3, IL7R, XPC, IER2, ZNHIT2, MGP, MRPS12, STAB1, DDX39A, RAD51D, ETV4, S100A11, ZFPM1, RARA, ZDHHC5, POFUT1, SIGLEC10, PPCDC, ENC1, ETS1, ESS2, MISFA, EFCAB10, HHAT, PRCC, REEP4, SLC35A4, STK32B, DOCK5, METRNL, S100A2, SF3B5, LAMB3, CAPN2, EMG1, DAD1, PRRC2C, ZC3H4, DDX27, MAGEE1, GCNT1, FBN1, IFFO2, KIF26B, FTSJ3, COTL1, CFAP73, YARS1, PDCD7, GAN, NOSIP, B3GALNT2, XPO5, TMEM165, PRPF6, BMS1, GEM, SNRPB, SNX32, SLC29A1, DNAJC9, CCT3, PAK4, TIAM1, EID2B, PMEL, ALG3, FAF2, FJX1, ILKAP, PEDS1, RRP7A, UTP20, IRF2BP2, FAF1, DPH2, MED22, POLDIP2, THAP4, H2AX, TBCCD1, CDR2L, SF3A3, CERK, FOXO3B, PSMB6, BAX, ATXN7, SACK1G, EDN1, NALCN, SURF2, DUSP7, DARS2, ARHGEF10, PPP1R13L, DPP9, SLC9D1, PNP, EXOSC5, AARD, F2R, PPM1G, IRAK1, PSMC5, NDUFA11, PPFIA1, ZNF665, PAFAH1B3, HSD17B6, ATR, MTHFS, VPS18, INPP4A, PROSER2, TMEM181, TATDN2, DAB2, NUDT2, AURKAIP1, QPCTL, ERG, UBXN11, LHFPL5, OAZ3, GMEB2, MED26, DDX54, ZNF787, RPIA, ERAL1, APCDD1L, EBNA1BP2, PDCD1LG2, GMEB1, CUEDC2, LTO1, DERL2, ANKS6, PIANP, HTD2, AOPEP, PIM1, CAP1, RNF25, WDR70, HLA-DPB1, DUSP5, MMEL1, BCL2L12, PSMC3IP, LAGE3, SLC17A9, NMRAL1, CAPN5, EXT1, RNF126, DLST, SUSD5, MEX3D, PPAN, SEPHS2, MAP3K9, GSTO1, NEFL, COPS7B, SHANK2, NUP62, IFNGR2, RBM15B, PTGIR, FOXD1, QRICH1, SH3BP4, EIF6, NEK3, PCK2, ABL2, CLTC, SLC38A4, SH2B3, JSRP1, NQO1, PHLDA2, SHMT1, CARMIL2, CMKLR1, CCDC85B, UCK1, DSEL, C9, HTR7, SON, CLMP, ARHGAP17, SLC35D4, ADD2, UBL5, ERFE, S100A6, POGLUT3, KLF16, SLC2A6, MMP1, SIX2, RABEPK, PAPPA, GLE1, NIBAN2, CHRM3, EMP1, EPHA1, IMPDH1, FOSL1, CDK5R2, PPIE, TOMM40, PUSL1, THBD, NPTN, OTUD3, GRWD1, RRP9, DNAJC3, C8orf58, G6PD, CMTM7, HMGA2, PIK3R4, ZC3H18, PPP1R35, ERP44, RGS4, CSTF2, GEMIN7, NLE1, PTPRJ, SMARCB1, CHRNA5, KCNG1, TUBB4B, TRIM14, PMM2, HS3ST3B1, TRMT61A, KCNH1, DCAF15, TMEM106C, MRPL43, POLR3C, LCTL, PLAT, HYPK, FOXJ2, TMEM200A, GPRC5A, CYB5R3, ARHGEF39, PITPNA, TRIB3, CHMP1A, NBPF3, FOXL1, SF3B4, CNOT3, CCN4, MRTO4, LRRC8A, RANBP3, HAAO, RITA1, CANX, KPNA6, ANAPC15, SERTAD1, IGFBP6, SLC9A1, GAPDHS, PSMD13, RFWD3, ASNS, ZSCAN32, JUNB, MCRS1, TGOLN2, PPP4R1, SKIC8, SLC6A6, MED27, TMEM203, HES1, UQCRQ, ENOSF1, LSG1, TAP2, NT5C, SGMS2, UBALD2, NRG1, HCLS1, BCAR1, HLA-A, TCF19, AXIN1, PIGM, SPP1, AEN, CHST3, SAMD11, GPKOW, PTPRB, RAB3B, CASC3, JAG1, TREX2, GSTP1, WWP2, DYNC2I2, SLC25A11, MICAL2, KCNIP3, DNAJC11, DBNDD1, MAP4K4, KRT18, PLK1, ENTPD1, NOC2L
Column: elife-76649-supp1.xlsx-17_FILT-0_2-cluster-9-ensembl

Genes (1925): ITSN2, CLIP2, NOX4, SPC24, GPR4, RABEPK, MYD88, FOS, CTSC, UCK1, ADORA2B, PIP5K1A, SEC14L1, MDP1, TMEM223, GAPDHS, CCAR2, IQGAP1, KCTD10, NETO1, ADISSP, SARS1, MDC1, INO80, ARHGEF28, CDCA8, KANSL2, ERG, MRPL9, RUFY1, PKMYT1, ESYT2, MRPL24, RNF25, FARS2, NECAB2, NEK3, IGFBP3, GRK6, NALCN, BOP1, C12orf43, POP1, NELFE, TENT4A, ADCYAP1, TAF3, ANKRD52, FSD1, KCNIP3, RUVBL1, OSMR, BDNF, SMARCD1, PREB, M6PR, MED27, SOCS3, ELP5, MYO1D, NDUFAF3, ERLIN2, STIP1, LSM7, VAT1, MARCHF4, CARHSP1, PSMB3, DAZAP1, ECE2, CSNK2B, LRRC8D, NCOR2, JAK1, GLA, KCNQ5, RCC2, MME, DOK5, NCAPD2, DDIT3, KRT80, VCL, PSMA5, MRTO4, SHCBP1, ZNF394, LCMT1, IER2, EIF5A, DONSON, OSBPL3, KRT8, EIF4A3, SRPRA, TNFAIP1, PASK, VPS4A, DDA1, LATS2, ACTN4, ILDR2, REXO5, NNMT, KLHL18, NF2, AP2M1, SYDE1, YKT6, NFX1, PLCG2, TNC, FKBPL, SGK3, NAT10, UBE3C, UBTF, ARHGEF18, SIGLEC10, APMAP, ME3, GAN, ERGIC1, TMEM255B, ETS1, GCNT1, MET, ACTA2, DNAJB6, NT5DC4, CKAP4, SLC25A11, RALY, PSMD13, MPV17L2, UBL7, SPOCD1, H2AX, ANAPC7, PID1, SERTAD4, BRPF1, FLOT1, CCDC134, ADAMTS6, APOBEC3C, CCDC47, BCL2L1, MICB, SF3B3, SLFN11, PYGB, SAP130, SMYD5, RRP9, SLC27A6, PROSER2, DCAF15, RTL3, HDLBP, TIAM1, HIVEP3, CTDNEP1, GPANK1, DOK1, PRKCA, DHRSX, ITGA3, LAS1L, PRPH, WDR62, CFAP73, NPM3, CCDC80, EFTUD2, IGFBP7, PALM2AKAP2, RANBP3, PARP4, RNF26, CCDC28A, AGTR1, FSCN1, FRMD6, CAVIN3, PRCC, GBA1, OTUD7B, STYXL1, MAPKAPK2, CHRM3, TSEN34, MYL9, SLC10A3, KIF5C, PI4K2A, GTF2F1, LSG1, POLR1H, CABIN1, TRIM28, MEST, PTPRB, TLNRD1, PLK1, ANO6, SNX32, UHRF1, TEK, RAD51D, NUDT2, PPP3CC, ARRB2, NIT2, ZNF530, PRPF8, THAP7, FKBP2, SYTL5, TG, LHFPL5, NACC2, NAV1, STK10, CYC1, ZNF668, SLC25A35, TRAP1, PTGIR, DHODH, ALDH1A1, SLC1A5, BAX, ARPC4, RAB1B, DCAF4, KCNE4, TOX4, UBXN11, ZNF665, PROCR, SSTR1, KPNA6, TRAF2, HES1, SPECC1L, REV1, FTL, ILF3, EPHA1, SIPA1L3, PRPF6, FTH1, ARID1A, CAMK1D, SLFN13, LIG3, ALG8, MTHFD1L, BORCS8, RANGAP1, POP7, ITGB5, XPC, TOMM40, CDH2, PHB1, ICMT, SAR1B, DESI1, DERL1, ZNFX1, PUSL1, RAB32, SERPINE2, MEPCE, FAAP24, LRRC42, CALR, ISG20, B4GALT2, ALDH18A1, FOXP4, NRM, POFUT1, NME6, STXBP1, GTSE1, AMMECR1L, DLC1, GMEB2, NTSR1, COPS6, FBN2, SMPD4, MAF1, CEP250, OCRL, IGFBP4, PXMP2, SLC8A1, GUCD1, PTPRF, ANKH, MAD2L2, TMED6, GNA11, CORO2A, SCAF1, LAMC2, ITFG2, BMS1, CCDC86, C1orf35, PIGW, ACAN, SMARCAL1, TGFBR2, TSPO, EPPK1, SERPINE1, SNAP47, HS3ST3B1, MLX, ZNF142, LAMA1, DNAJA3, RAB15, RBM15B, ARSI, CGN, ZNF771, SGK1, AFG3L2, SLC24A1, KIFC3, THY1, FAF1, NSUN2, PPP4C, USB1, PELO, ECSCR, AKAP8, GJA1, NT5E, STAT1, KLC3, TFAP4, FZD2, CDK5R2, CCN1, RALYL, SUV39H1, VGF, IL11, HCLS1, DDX49, PRMT1, SH2B3, TAF10, PFKP, SHISA9, PRRX2, ADRB2, DHX33, ATXN7, MRPS24, APCDD1L, PSMD9, PPM1G, IGFBP6, SNF8, OAZ3, CCDC142, NRDE2, ABCF2, AP1M1, MTFR2, MARS1, PEF1, JOSD1, ERI3, ACTG1, MED13L, ARPC1A, FJX1, PPP1CA, KIRREL1, BAG3, MMEL1, ALPK2, TROAP, ILK, TAF6, WDR77, ANKRD27, SLC35A4, PTPA, MAP7D1, CASP7, STEEP1, EXT1, CIT, HCRTR1, POLD4, C12orf75, FANCG, CALU, ANXA2, ZMYND19, RNASEH1, CABLES2, CYREN, RTN4R, NDUFS8, DERL2, TUBGCP3, HS3ST3A1, TMEM43, ORMDL2, CDR2, NDUFB2, MED8, CAV1, TOR1A, ACOT7, AEN, KLF6, SLC4A5, ELK1, SLC25A44, ACD, THBS2, RSPH9, DHX16, ABR, RALGAPB, DDX39A, WDR4, PRSS23, PHGDH, POLR2C, TLCD3A, C16orf95, NBPF3, HMGA2, UBR5, GTPBP1, RPP25, BANF1, TEDC2, SORT1, PPFIBP1, SULF1, TUBB3, TUBB6, ADRA1A, RABL6, TACO1, FOSL1, FAM241B, PSMA7, HACL1, ADAM23, DDX41, UBALD2, FECH, SRXN1, DNMT1, TAP2, CTU2, LIMD2, ZDHHC14, SF1, XYLB, ERRFI1, SCUBE3, EFNB2, KSR2, FAM174C, ALKBH3, NOC4L, PTPN9, TACR1, ADAM15, DSG2, DAD1, CD44, ARPC1B, FANCI, UBE2Z, SEMA7A, AIMP2, CENPL, CYRIA, MRPL52, CTDP1, LRP12, SHB, CDYL2, SURF6, SPAG5, NT5DC2, CNTF, PRMT2IP, PTPRJ, TBCB, CXCL8, CCZ1B, WDR18, MICA, ARHGEF39, AOPEP, EIF6, IL4I1, CD320, PSMD2, CENPP, SRSF2, CDCA3, ACO1, RAE1, CHST3, FLNA, RBM42, STAMBPL1, TLR6, EDN1, SDF2L1, HBEGF, SEL1L, TRIB3, CITED4, ST20-MTHFS, MRPS12, AP1B1, SLC43A3, FUT4, ZFP36L2, SCG2, SH3RF1, MGAT2, SMARCB1, GAL, EAF1, NLRC5, THBS1, SETD9, USP22, PEDS1, LBH, JUNB, KIAA0753, UNC119B, DUSP4, SPTLC1, NEMP2, OGA, SRD5A3, DUS3L, HPS5, TRIP12, ABTB3, COPS7A, ABHD12, ADPRS, SRP68, NELFA, HTRA2, SUSD5, MGLL, ATP6AP2, TSC22D1, MYBBP1A, MGP, PCBP2, LRRC8A, NCS1, YARS2, SPRYD3, DNASE1L1, S100A13, VDR, PLCB3, CMTM7, DOP1B, HOXD10, SEC14L2, EMG1, SMIM29, DCTPP1, KIF26B, KCNH1, ELF4, CMKLR1, ATRIP, SART1, IER5L, TMEM200A, ENOSF1, SMURF1, HAUS7, PRPF3, RHOC, NECAP2, ACTN1, OLFM1, HGF, TRIM14, NUCB2, SMIM12, AGTRAP, SPP1, TGFBRAP1, EXOSC8, NUP85, PCSK7, SLC31A1, IMPDH1, ST3GAL1, GTF3C2, DLST, PIN1, PSMB6, RAB3B, PTPRN, YTHDF1, LTBP2, CHTF8, YARS1, RELA, BAMBI, PEPD, CHD1L, CUL4A, VPS18, DNAJC11, GDF6, TRIM47, BCKDHA, PCYT1A, MAGEE1, UBE2S, MFHAS1, HAAO, CHRNA5, EIF4G1, ADAT1, IL4R, ELK3, SLFN5, BEND7, HOXD1, LRWD1, HSP90B1, TRMT61A, FTSJ3, NUDT1, ASB6, METTL1, ITPRIP, HYAL3, KIF3B, RRP1, LENG1, FMNL3, SDC4, NUAK2, NSF, ALDH1B1, PCSK1N, HLA-DPA1, NCOA5, NUDC, CLDN6, EIF1AD, TMBIM1, SLC71A2, PRDX4, PUF60, SNRPB, NEFL, STEAP3, ST7, CD274, FASTKD5, MAP3K14, GTF3C5, MAP7D3, TMEM165, PHLDA1, CSRP1, DUS2, CENPB, NELFB, INTS4, SHPK, ETV6, MMP9, ALYREF, EIF3I, KRT18, IL27RA, ARHGAP22, DLG3, EMD, GUK1, GEMIN4, ZDHHC5, MTCL1, VOPP1, FUS, BCAR1, CENPO, QPCTL, NAP1L2, UBE2T, PLIN3, STAT3, TK1, GM2A, ZNF625, DNAJC6, PSME4, BUD23, BCKDK, GLYR1, GPKOW, NLE1, ANGPTL4, EPS8, CPT1A, HIRA, GMEB1, TTLL4, FAF2, PAK4, SPHK1, DCBLD1, ZC3H7A, CDK4, CAMSAP1, OPN1SW, HTD2, MYDGF, ENTR1, TMEM250, TIE1, DBF4B, SNX22, GPATCH3, VAV3, PSMD1, C11orf98, SNX8, CDK5, PHLDA2, CANT1, PDGFB, URB2, TOP6BL, RHOG, CSK, PLEKHO1, SMARCA4, MTO1, CDK2, SYNGR3, SLC20A1, EXOSC1, NOL9, JADE2, CDCP1, ATR, ISG20L2, WDR5, WDR74, KCTD5, RAC3, AARS1, TLE3, PREP, TKT, NRXN3, PDIA6, PPP2R5D, MPP2, RNF114, LOXL2, DPYSL3, RPUSD3, TUBGCP5, EFCAB10, PPIB, FHL2, ADCY7, DAP, PIK3R4, IRF1, TMEM138, ZNF672, AREL1, NFATC1, TWNK, TOR1AIP2, APOM, ZSCAN32, FAM180A, TCOF1, SEC23B, ADRM1, WRAP53, METTL13, FZD6, METTL26, CCT3, CUEDC2, ANXA5, ZFP42, CNN2, CIMIP2A, PIERCE1, CLP1, HMBS, DUSP23, HYPK, NFKBIE, PRR14L, BYSL, ADAR, MIF4GD, REXO1, IFNAR2, PDCD1LG2, EPHA2, GDI1, PTBP1, CENPM, MRPL2, TXNDC15, WNT9A, ATP6V1B2, OSTF1, ZDHHC12, THBD, GFRA1, TNFRSF12A, TRIM25, PAQR4, F11R, CLCF1, ESPL1, TMEM102, IL7R, TP53, ACLY, UBASH3B, GRWD1, ENG, MRPS26, TCF19, CBR1, HDGFL2, SPRED3, SLCO2A1, AIFM2, SON, GPSM3, KCTD15, SAMD1, SHISA5, ZNHIT2, TBL3, DUSP5, TBC1D22A, SKI, CXCL5, FAM161B, THADA, NOSIP, BFAR, MRPL21, PIH1D1, E2F8, ST6GAL2, STXBP5, DNAJC3, RIC8A, B4GALT4, CLEC14A, MSN, AP3D1, GLE1, LMNA, RPP21, ASCC3, NR1H2, PCID2, HAPLN1, PXK, THAP4, MANF, TACC3, CCN4, IARS1, ALKBH4, EDNRA, GALNT15, FIBP, DTX1, PISD, ASF1B, MFSD11, SH3RF3, RFT1, IL13RA2, STK40, CD55, RPS21, PPRC1, POLDIP2, HSD17B10, CLIC1, BABAM1, OSGIN1, TMEM50A, ITGB1, C1GALT1C1, CAP1, RITA1, ZNF236, NFS1, MTA2, HMSD, EBNA1BP2, WDR54, TFPI2, CDC42EP1, HMOX2, PAFAH1B3, TGOLN2, CREB3L4, SMG8, GLI2, ANXA7, VAC14, SLC38A4, CCT7, MAGT1, GPRC5A, NXT1, ZNF593OS, SLC43A2, EDEM1, TIPE3, DOCK2, GLIS3, NMT1, LPIN2, AP2S1, CLMP, TREX2, MARK3, SLC2A4RG, LAMTOR1, NCEH1, PPP6R1, POGLUT3, ZNF593, LAGE3, TATDN2, CDK16, MARS2, CFAP57, MEAK7, CLTC, CEP104, HMCES, MANBAL, TIMP1, SRSF9, KCNG1, DARS2, KCTD17, OTUD3, ZYX, FBN1, ADAM12, IPO4, TFPT, ATP13A2, GAS1, KIAA0930, CENPA, RHBDD1, HSP90AB1, ESM1, CNDP2, VMP1, POLR2G, PDE1B, KCNJ15, SLC17A9, NOC2L, PEX14, AKAP10, JPH3, WDFY2, RECQL4, FARSA, ZBTB9, PANK2, HDHD5, FAM111A, CCNF, PIGM, AHSA1, HLA-C, ITGA5, CSPG4, CARMIL2, PPP1R35, CANX, CSTF2, INPP4A, SF3B2, CNP, AVEN, KLF7, PTGER2, SRC, UBL5, NFE2L3, INTS10, ZC3H12A, MT1E, KRT7, CAPZB, U2AF2, HK1, ULBP2, YDJC, TFDP1, MRPL28, DHRS2, SLC6A15, WNT5B, FXYD5, DDX27, FOXP1, RUNX1, CD59, AMOTL2, UTP6, KATNA1, PPP1R18, EBP, PDCD7, RNF126, HDAC5, PPAN-P2RY11, UTP20, TTC27, POLR2E, HINT2, PLAT, JMJD4, RBM3, SMAGP, ZDHHC13, NCKIPSD, ANKRD11, PIM1, COTL1, POLH, PRAF2, PSMD3, PPP1R13L, ZNF584, RFWD3, MARCHF3, UFD1, THOP1, FOXC2, GSTO1, PSMC3, TGFB1I1, HARS1, PHF19, AMIGO2, MGAT5, SLC35B3, GPR3, ADGRG6, OCIAD2, MYH9, BTD, UNC5D, ULBP1, ADD2, QRICH1, SYT6, NT5C, PIP4K2C, COPS7B, TYW1, ZNF598, TIMELESS, FLI1, DOCK5, PCK2, MEX3D, SIPA1L1, TENT5B, TOR1B, HAUS5, NACAD, PITHD1, SLX9, EPB41L1, DNAJB11, SF3B5, SH3GL1, B4GALT1, MED25, DSN1, DPH2, THAP3, TWF2, ABCF1, RAB35, PTX3, TBCCD1, SLC9D1, RFLNB, CARS1, TRIM39-RPP21, ITPRIPL2, CAPG, DDX31, R3HCC1L, SFT2D1, DKK1, IFNGR2, TM7SF3, INSYN2B, SGMS2, THSD4, MRPL49, COL8A2, CSTB, SLC35D4, SUSD2, SLC17A6, PDE1C, PPT1, SEC61A2, SLC30A5, MAD1L1, ERLIN1, ELFN1, CERK, HHAT, ETNK2, PTPRE, ADGRL4, MTCH1, MICAL2, PRKCH, KLHDC4, CBLN1, CYFIP1, MESD, ENTREP2, ETV4, SYNJ2, KIF22, EMC7, LETM1, MVB12B, GIPC1, EPHB2, SOAT1, RPS19BP1, PHF13, DUSP14, SRF, RNF167, SEPHS2, BCL2L12, NSMCE3, CNIH4, HOXD9, S100A11, NRP1, NTN4, TACC1, ENTPD1, MBD3, HSPBP1, SNX11, ELN, TPST2, PIK3CD, ZNF48, NACC1, NPTN, AP1S3, EXOSC4, SAE1, KMT5A, ZNF331, ZNF787, ERAL1, CAPN2, SEC22A, NTMT1, PVR, SNAPC2, LRRC59, MRPL14, MRGBP, PPARG, PNPO, UBC, SNX5, NUP93, TNFRSF10A, BIRC6, FNDC10, SMIM3, COL2A1, NUP98, PSMC3IP, GOLIM4, MLPH, VKORC1, TRAPPC10, DDX28, DHX8, SERTAD1, COPB2, ZNF574, LRP3, BLMH, ATP8B1, MLKL, CCPG1, CREB3, SYN1, SLC39A14, SP140L, PGAM5, NUP62, TOR1AIP1, FUCA2, SACK1G, PACS1, G6PD, GOSR2, XYLT1, PPP5C, EMP3, DGUOK, RPTOR, QSOX1, EWSR1, ELAC2, PTRH1, TTC19, SLC3A2, PIANP, DDX19A, SLC9A1, ATP10A, UNG, NAXE, PRKCD, FDXACB1, RFTN1, PDLIM1, HLA-DPB1, SLC49A4, POM121C, RAB34, ERFE, BCL7C, CDC45, SLC7A5, TBC1D2, PRR7, PITPNA, GSTO2, ITGAV, ESS2, FDXR, DOHH, CORO1A, ZDHHC16, REXO2, WIPI2, AURKB, ZNF410, RNFT2, CFL1, ZBED1, FLNB, FAXC, KTI12, SDSL, CNOT3, CLTB, SNRNP25, NUP188, POLE4, SPEN, CEP89, KLHL26, RRS1, EMILIN2, SHANK2, KLHL12, ABHD11, HNRNPUL2, TSPAN31, NOCT, LONP1, MAP2K3, TASOR2, REP15, FOXL1, MYO10, SUPV3L1, MT2A, SLC35B4, ARHGEF10, EID2B, ZNF621, SAC3D1, E2F1, DHDDS, PSMB4, OAT, BRI3, TUBB, MIDN, MYO1E, NSMCE4A, EVA1A, S100A6, TRAPPC4, INPP5D, DCTD, SPTLC2, GALE, SYNM, LIMK1, EPN1, PEX26, C9, CHMP1A, NOM1, LRRC55, PRG4, CD68, SLC25A43, EIF4EBP1, MID1, P4HA3, IRAK2, NOL6, AXIN1, STOML2, PPIE, TMEM203, ADAMTSL1, COL4A1, EIF5AL1, CRIP1, RCAN3, EME1, NDUFA9, CBR3, RABGGTB, TMEM154, AARD, PLAU, ATAD3A, RIPOR1, GNG3, BOLA2, PIEZO2, NEU3, CDC20, RTTN, SF3A2, MRPS2, CNTN1, AP5B1, C11orf24, PLAUR, VANGL1, BORCS8-MEF2B, SLC38A5, NIBAN2, UQCRQ, ADD1, ANKRD18A, TUFT1, IRAK1, TALDO1, TRAIP, DNAJC10, EI24, CWC25, DOC2A, POLR1A, ALG3, ERC1, STAB1, CD2BP2, TNFRSF10D, CERS2, DUSP2, POLD1, WWP2, DNMBP, ATPAF2, LRRC17, RASA3, VMA12, LBHD1, EIF4A1, OAZ1, SCARA3, SENP3, POLR3B, CDC50A, PGAP4, ZNF746, LCTL, S100A16, PLP2, RPA1, RRP7A, SH3BP4, ZC3H18, EIF3B, PNP, MAP3K9, ARIH2, MED15, DAB2, CHSY1, DBNDD1, FBLN5, GPX1, B3GALNT2, HCFC1, TAGLN, TBC1D22B, ERCC2, SMARCC1, VCP, POU2F2, CEP85, DPP9, STX18, RBM28, TXNDC11, ATOX1, SAMM50, CHMP6, UPP1, KLF16, ACTR1A, NDUFA11, PDIA4, ABCC1, UQCC4, DDTL, MYO5A, FBXL18, PACSIN2, CRYBG1, NOTCH2NLA, DNTTIP1, TPK1, DNAJC9, H2BC9, PALLD, PSMC5, COPG2, HPS6, SHMT1, DERL3, VCAN, LRRC51, ACTB, CDC42BPB, GNB1L, LASP1, TEAD3, PPP1R15A, CDK2AP2, FEN1, NAA80, AURKAIP1, GAPVD1, AAK1, CXCL3, CAMKK2, OSBPL6, PDF, ARHGAP17, CCDC85B, SLC25A37, SDC1, HEG1, MCAT, EMP1, INTS7, POC1A, EXOSC5, NMRAL1, CCBE1, SLC39A1, KIFC1, EXOSC2, LAP3, MYOF, PPAN, CPED1, F2R, ALPL, DDAH2, MAPKAPK5, XPO6, NEDD4, XPO5, ZNF526, FAM50A, KCNK1, MMP1, APEX2, MCM7, KLF13, NUP214, CTSL, VASP, S100A2, CCDC137, RBM10, PRKAG1, GCC1, TJP2, DTYMK, FOXD1, TEDC1, LARP1, RPP38, FOXO3B, ABHD2, MSRB1, SWI5, RNF34, TRIM39, HDDC3, TUBB4B, PRSS12, MED22, MCRS1, ARCN1, MXD3, RNF181, SFRP5, PRXL2B, RNF10, SLC6A6, CDR2L, GEM, ZNF689, SF3A1, GNAI2, FAM222B, ARFGEF3, ZNF611, MTHFS, TGFBI, EPRS1, SRM, UTRN, EPS15L1, INHBA, CENPX, ERP44, MACROH2A1, GNL3L, XBP1, ANXA1, FTSJ1, SPSB1, SURF2, HTR7, GALNT14, FOLR1, IRF2BP2, POLR3C, AXL, KCNMA1, GEMIN7, PPCDC, SERTAD3, RNPEP, APRT, LIF, CARM1, PDXP, GTF2H2C, TMEM33, ENC1, POLR2L, UCK2, ZFPM1, TRAM2, RELCH, H2AC11, MAP3K4, ASCC2, SLC2A6, DDX23, BRMS1, ITGB3, FOSL2, ELOF1, CEBPB, TMEM132D, ZNF503, SIX2, IER3, CLPB, FIBIN, VPS35L, RILPL2, PAQR5, EDIL3, ZNF496, CSRNP1, CXCL1, TMEM181, TRIOBP, FRMD4A, EIF2B3, RUVBL2, NAIF1, NOP56, KDSR, CRCP, UQCC3, MSRB3, RANGRF, AJUBA, TPM3, MCM5, NRIP3, PMEPA1, KCTD20, SLC25A10, LAMB3, HMOX1, IL21R, PTTG1IP, PFAS, POP5, TBC1D31, PIP4P1, GSTP1, RTCB, PPP4R1, CCNQ, CASC3, TAGLN2, CAPN5, EMC9, MED26, DSC3, HEXB, ATRAID, DEGS1, IQGAP3, IARS2, PLK2, GEMIN5, RGS4, REEP4, ELP6, PSMC4, ZNF185, ARFGAP3, MPP4, MRPL4, PLSCR1, LYVE1, GPATCH4, ST8SIA3, ULBP3, RNPS1, RIN1, HSD17B6, NR2C2AP, DCAF1, CFAP157, STK32B, CTPS1, BRD4, C2CD4C, PRPF19, PGF, WDR70, PEMT, RHBDF2, SMCO4, C8orf58, BOLA3, ABHD5, CRIM1, STPG1, RPS6KA4, TMEM248, HNRNPL, GFOD1, PPIF, FST, NSG2, SLC29A1, FBXO43, PTGER4, IER5, ILKAP, THEMIS2, HROB, CYB5R3, SLC38A2, IFRD2, SARAF, SHC1, INO80E, DDX54, VPS25, MDH2, RBPMS2, HECW1, TOR3A, MAPKAPK3, NARF, MZT2B, NDE1, ADM, EFR3B, GPS2, SF3A3, NCAPH2, ZNF469, MTCL2, LTO1, F2RL1, RTL10, PTGES, NT5DC3, MRM3, MYO19, BACC1, TSSC4, LIG1, FKBP4, CDH13, RPIA, MRPS18B, LTBP1, NEIL2, FRMD8, AUNIP, WBP2, RAVER1, VEGFC, NRSN2, TEX2, MFAP3L, NQO1, TIMM50, GPR176, LSMEM2, CDC50B, RRAGA, TOR4A, PMM2, SPATA33, PMEL, TMEM160, TUBGCP2, SMAD6, CASP2, KIF18B, BOLA2-SMG1P6, CAVIN1, CDC37, NANS, MAP4K4, RAB5IF, ERCC1, CCND1, RNASEH2A, C11orf91, AGO1, EIF3K, CRY1, JSRP1, ABL2, DIAPH1, SRRD, SQOR, CHERP, FN1, TAF4B, TLN1, PRRC2C, POLR1C, PAPPA, SF3B4, PYCR2, CTNNA1, PDCD2L, ZBTB7A, HSPA8, ANAPC15, TUBA1C, DYNLL2, CHST6, PPFIA1, CPSF7, PXDC1, MISFA, PNPT1, YRDC, EHMT1, ANXA11, HLA-A, MECR, ASPHD2, TCF20, MRPL43, BRI3BP, NOP2, UBE2J2, GAS2L1, ECM1, ZFAND2A, RBM14, SLC7A1, WDR1, DYNC2I2, SPRY4, KCTD11, CAD, EMC8, GADD45B, CCN2, METRNL, NAA10, NOSTRIN, FOXJ2, SAMD11, TMEM106C, RARA, SLC25A19, STX3, EEF2KMT, HGH1, ASNS, IFFO2, CD99, TOE1, SNRNP200, HAS2, GFM2, SLC9B1, DSEL, PIM3, FH, DUSP7, NHERF1, USP32, EOGT, POLR1G, NRG1, PPP1R10, TNPO3, RAD54L, POFUT4, KHDRBS3, JAG1, MBTPS2, ARHGDIA, PERP, PCOLCE2, ANAPC11, SKIC8, SLC35D1, TMEM184A, TNIP2, UBAP2L, GNB2, DSP, PCSK1, CNPY3, ZC3H4, SETX, IRS2, TIMM23B, GLRA2, CNRIP1, ANKS6, UBE2M, SLC35F2
Column: elife-76649-supp1.xlsx-17_FILT-0_2-cluster-9-gene_name

Paper: PMC9377800 (part 7 of 8)
